Paper: PMC8921548
Source: Rummagene, which extracts columns of genes from supplementary tables. Genes are given as human symbols even where the study used another organism, and not in the table's order.

Column: DataSheet1.docx-0-Gene
Caption: Click here for additional data file
Genes (26): ACTC1, BAG3, CSRP3, DSC2, DSG2, DSP, FHL1, GLA, JUP, LMNA, MYBPC3, MYH7, MYL2, MYL3, NEXN, PKP2, PLN, PRKAG2, SCN5A, TCAP, TNNC1, TNNI3, TNNT2, TPM1, TTN, VCL
